Paper: PMC11256705
Source: Rummagene, which extracts columns of genes from supplementary tables. Genes are given as human symbols even where the study used another organism, and not in the table's order.

Column: 12888_2024_5952_MOESM1_ESM.docx-1-Gene_symbol
Genes (128): GABBR1, NIPA2, TREM2, PNKP, COMT, OTX1, BDNF, MOG, TDP2, ORAI1, SOX4, RFX1, GNPTG, DNAH5, TMEM106B, RHCE, OPA3, GPSM2, FMR1, CACNA1H, DRD2, PCDH11X, GRIN2B, AP2M1, SEMA4F, MYO5B, SLC2A4RG, RHD, PCSK6, C9orf72, KCNH4, GNPTAB, PCNT, EBPL, BCL11A, JRK, SRF, HTR1F, TAT, ESR2, ARHGEF2, NSF, KCNH8, SMAD2, GABRA1, SFPQ, TCF4, KIAA0319, GCFC2, CCDC136, IER3, DGKI, ZNF385D, EVA1A, DBH, SLC2A1, GCLC, FOXP2, HMGB1, SARDH, MRPL19, DIP2A, GABRG2, CNTNAP5, ROBO1, APC, STUB1, GBE1, APOB, DRD4, CMIP, TCF12, MAPT, DCDC2, CNTNAP2, ARSD, ACOT13, PDE7B, MAP1B, MC5R, MYO18B, ESR1, RELN, NRGN, RBFOX2, INIP, DRD3, CYP19A1, CHMP2B, PLA2G6, NAGPA, SHC2, EPM2A, ELK3, NDEL1, TLE3, SEMA3C, VCP, NEDD4L, DYM, STATH, ZNF280D, SLC6A3, TRD, DNAAF4, DNAH11, GABRB3, PSEN1, SLIT2, RAN, TSC22D3, ZNF804A, DOCK4, ELK1, ATP2C2, KIAA0319L, CEP63, RTN4R, NRSN1, GRN, SQSTM1, CDK5, VAPA, FLNA, DLD, GTF2I, STIM1, HRAS
